Paper: PMC9435434
Gene lists read by software from the paper's tables and supplementary files (Rummagene). Names were converted to human gene symbols, whatever the organism studied; row order is not kept.

Column: fnagi-14-949074.nxml--ENSG_ID; fnagi-14-949074.nxml--Symbol
Caption: (Figure 5A). The coefficient values and information of the 15 genes are displayed in **Table 2**  The 15 genes associated with the risk model in Alzheimer’s disease (AD)IGF1RMXI1RB1PPARANFE2L2STAT5BFOSPRKCDYWHAZHTTMAPK9HSPA9SDHCPRKDCPDPK1
Genes (15): SDHC, PRKDC, STAT5B, PDPK1, RB1, PRKCD, NFE2L2, HTT, MXI1, IGF1R, HSPA9, YWHAZ, PPARA, FOS, MAPK9

Column: Table_1.XLS-Table_S1-Unnamed_1
Caption: of 307 human AGs were acquired from the HAGR dataset1 (Tacutu et al., 2018; **Supplementary Table 1**)  Click here for additional data file
Genes (306): IFNB1, PYCR1, PCMT1, FGFR1, NRG1, INS, PML, C1QA, PMCH, MLH1, GSK3A, APOE, E2F1, DBN1, FLT1, BMAL1, AR, XPA, ERCC1, SIRT1, HSP90AA1, CHEK2, APTX, UCHL1, XRCC6, ARHGAP1, PPP1CA, POLA1, ERCC2, FGF23, PPARG, EIF5A2, FEN1, BRCA1, MAPK8, LEP, ERCC3, HSPA1B, MYC, UCP3, SIRT6, RAD52, TOP3B, BAK1, SNCG, CETP, CLU, SLC13A1, APEX1, VCP, HSPA8, NFKB2, SOD2, EGF, GHRH, PRKCD, RICTOR, MAPK3, AKT1, FOXO3, PTK2, CAT, PDPK1, NCOR1, EEF2, BAX, GPX4, TGFB1, RAD51, HSPA9, HELLS, NBN, PTPN1, RAE1, ATR, AGPAT2, BDNF, BSCL2, HOXC4, SQSTM1, DDIT3, PSEN1, MAPT, PPM1D, TOP2A, IGF1R, TERT, BUB1B, KCNA3, FOXO4, HTRA2, HMGB1, UBB, PTK2B, CREBBP, GHR, TPP2, CCN2, IKBKB, POU1F1, MAPK9, NFKBIA, MIF, EP300, CDC42, GSS, TERF1, SPRTN, ABL1, PDGFRB, MAPK14, ATF2, PTGS2, ERCC8, JUN, RPA1, HMGB2, CREB1, TOP2B, NFE2L2, NR3C1, NFKB1, YWHAZ, MAP3K5, CTNNB1, APOC3, PON1, RELA, HESX1, PLAU, IL7R, ZMPSTE24, POLG, PLCG2, HIC1, S100B, LMNA, MED1, KL, RB1, NFE2L1, GSTP1, GHRHR, PEX5, PCK1, PIN1, VEGFA, TP53, SOD1, GTF2H2, EEF1A1, AGTR1, MXI1, TBP, MT1E, HDAC3, JAK2, PPARA, WRN, GSR, STUB1, JUND, HDAC1, XRCC5, POLD1, ADCY5, EFEMP1, HOXB7, LMNB1, CNR1, GCLC, CDK1, FOXO1, PPARGC1A, MAX, LRP2, GRB2, MT-CO1, COQ7, PIK3CA, PRKDC, MSRA, ERCC4, POLB, PDGFRA, GSTA4, RECQL4, ESR1, A2M, IGF2, SIRT3, NOG, GPX1, CACNA1A, TFAP2A, CDKN1A, TAF1, CSNK1E, GRN, STK11, ERCC5, ATP5PO, SIN3A, SSTR3, MTOR, MDM2, NCOR2, FOXM1, CTF1, TRPV1, H2AX, PRDX1, CEBPA, CISD2, HSPA1A, EPS8, EGR1, BLM, PIK3CB, EEF1E1, HIF1A, UCP2, CCNA2, SOCS2, IGF1, NGFR, SP1, GDF11, BUB3, APP, SST, DLL3, SUN1, SHC1, BCL2, SDHC, FGF21, GH1, NUDT1, ERBB2, TFDP1, HSF1, CDKN2B, DGAT1, SERPINE1, IGFBP2, STAT5B, PCNA, IL6, BRCA2, TRAP1, TERF2, IRS1, HBP1, PARP1, ELN, ATM, RET, HTT, STAT5A, UBE2I, PTPN11, IRS2, FOS, EGFR, GSK3B, CEBPB, NGF, TOP1, IGFBP3, SUMO1, TNF, UCP1, PDGFB, EMD, CDKN2A, PIK3R1, IL2RG, TP53BP1, LEPR, MXD1, BMI1, CLOCK, PRKCA, GCLM, TCF3, TP63, PTEN, TXN, EPOR, CDK7, STAT3, IL7, HSPD1, AIFM1, PROP1, HRAS, INSR, SIRT7, RGN, ERCC6, IL2, FAS, PAPPA, HDAC2, TP73

Column: Table_1.XLS-Table_S4-Unnamed_1
Caption: of 307 human AGs were acquired from the HAGR dataset1 (Tacutu et al., 2018; **Supplementary Table 1**)  Click here for additional data file
Genes (135): RAE1, TOP1, WRN, NFE2L1, APTX, MAPK9, CTNNB1, PDPK1, BCL2, ERCC3, PTPN11, LMNA, HMGB1, FOXO3, IKBKB, HSPD1, SQSTM1, POLB, TPP2, FOS, IRS2, HDAC1, XRCC6, FGFR1, HSPA9, FASN, IGFBP2, ARHGAP1, SST, JUND, MTOR, ATM, PDGFRB, RICTOR, GSTA4, GSR, PTK2B, TP53BP1, PPARG, EEF1A1, CREBBP, GRB2, PIK3R1, FAS, GSK3A, VEGFA, YWHAZ, MT1E, ABL1, GCLM, MXD1, EPS8, LMNB1, MT-CO1, ELN, PML, MXI1, GHR, PPARGC1A, RB1, NFE2L2, HBP1, GSK3B, HTT, HIF1A, CAT, CLOCK, BMAL1, PSEN1, STAT5B, JUN, APP, EFEMP1, GPX4, INSR, SDHC, PPM1D, STAT3, FLT1, PCMT1, CDKN1A, PIK3CA, MAPT, PRKCA, MSRA, NFKB1, LEPR, CACNA1A, HSPA1A, MAPK14, EP300, TP53, UCHL1, ERCC1, VCP, PTEN, MAPK8, GSTP1, TERF1, MAPK3, GTF2H2, PTK2, HSPA8, FOXO1, ESR1, NRG1, ERCC6, EGFR, IGF1R, IGF1, PRKDC, XRCC5, TAF1, CCN2, NR3C1, MAP3K5, GPX1, HDAC2, PIK3CB, NCOR2, EEF2, HSP90AA1, ADCY5, APOE, S100B, PLCG2, EGF, JAK2, CEBPB, XPA, PRKCD, NFKBIA, PPARA, A2M, SUN1

Column: Table_1.XLS-Table_S5-Supplementary_table_S5_The_differentially_expressed_aging-relted_genes_DEAGs_from_GSE48350
Caption: of 307 human AGs were acquired from the HAGR dataset1 (Tacutu et al., 2018; **Supplementary Table 1**)  Click here for additional data file
Genes (87): MXI1, APEX1, MT1E, CNR1, SIRT1, FEN1, DLL3, NFKB1, GSR, TFDP1, CISD2, IRS2, PRKCD, EEF1E1, PRKDC, RAD52, PAPPA, SP1, FOXO4, MSRA, NFE2L2, SIRT7, SOD1, TRAP1, CDK7, PPARA, EPS8, XPA, MIF, XRCC6, CLU, STAT5B, POLA1, ATR, PDPK1, IGF1, ABL1, STAT3, HRAS, MYC, TXN, COQ7, MAP3K5, NBN, SIRT3, ERCC6, PDGFRB, HTRA2, NFKBIA, PPP1CA, STK11, AIFM1, HSPA9, POLB, APP, YWHAZ, PIN1, SDHC, PCK1, RB1, EPOR, PLAU, CCNA2, MAPK9, FOXO1, PTK2B, IGF1R, GRB2, SST, GPX4, HTT, GRN, SIRT6, GSTA4, FOS, JAK2, STUB1, HBP1, PCMT1, IKBKB, GSS, MAPK8, SNCG, RICTOR, SUMO1, RELA, ATF2

Column: Table_1.XLS-Table_S7-Supplementary_table_S7_Consensus_DEAGs_in_microarray_data_GSE48350_and_snRNA-seq_data_GSE174367
Caption: of 307 human AGs were acquired from the HAGR dataset1 (Tacutu et al., 2018; **Supplementary Table 1**)  Click here for additional data file
Genes (37): RICTOR, MXI1, ERCC6, POLB, SDHC, PDPK1, IGF1R, GSR, PTK2B, HSPA9, ABL1, YWHAZ, HTT, NFKBIA, NFE2L2, XPA, STAT5B, PPARA, STAT3, PRKCD, IGF1, MSRA, XRCC6, MAPK8, HBP1, FOS, PCMT1, FOXO1, GSTA4, RB1, IRS2, MAPK9, GPX4, SST, PRKDC, NFKB1, EPS8
